Source: Rummagene, which extracts columns of genes from supplementary tables. Genes are given as human symbols even where the study used another organism, and not in the table's order.

Genes (2377): AAK1, AASDH, AASDHPPT, AASS, AATF, ABCB10, ABCD3, ABCE1, ABHD12, ABHD15, ABHD17B, ABHD18, ABHD3, ABHD4, ABITRAM, ABL1, ABLIM1, ABRACL, ABRAXAS1, ABT1, ACAA1, ACAA2, ACACA, ACAD11, ACADSB, ACAT1, ACBD3, ACBD5, ACBD6, ACOT13, ACP1, ACSL1, ACSL3, ACTG1, ACTR2, ACTR3, ACVR2A, ACY1, ADAM10, ADAM17, ADAM22, ADAM9, ADAMTS6, ADAR, ADAT2, ADD1, ADD3, ADGRA3, ADGRF3, ADH5, ADIPOR2, ADK, ADPRM, ADSL, AEBP2, AFF1, AFF3, AFF4, AFG2A, AFG2B, AFG3L2, AGA, AGL, AGO3, AGPAT5, AGPS, AGTPBP1, AHCTF1, AHI1, AIMP1, AK2, AK3, AK4, AK5, AKAP13, AKAP7, AKAP9, AKR1A1, ALCAM, ALDH3A2, ALDH9A1, ALDOA, ALG2, ALG5, ALKBH5, AMD1, AMMECR1, AMOTL1, ANAPC10, ANAPC5, ANKHD1, ANKIB1, ANKRD12, ANKRD13C, ANKRD16, ANKRD17, ANKRD26, ANKRD28, ANKRD36, ANKRD40, ANKRD44, ANKRD46, ANKS1A, ANO6, ANP32A, ANP32B, ANP32E, ANXA2, ANXA2R, ANXA5, AP1AR, AP3B1, AP3M1, AP4B1, AP4E1, AP5M1, APAF1, APBA1, APBB1IP, APBB2, APEX1, APMAP, APOLD1, APP, APPBP2, APPL1, ARAP2, ARF4, ARF6, ARFGEF1, ARFIP1, ARHGAP10, ARHGAP11A, ARHGAP11B, ARHGAP15, ARHGAP17, ARHGAP18, ARHGAP21, ARHGAP25, ARHGAP26, ARHGAP5, ARHGDIA, ARHGDIB, ARHGEF12, ARHGEF6, ARID1B, ARID2, ARID4A, ARID4B, ARID5B, ARIH1, ARIH2, ARK2N, ARL1, ARL14EP, ARL3, ARL5B, ARL6IP1, ARL6IP5, ARL6IP6, ARL8B, ARLN, ARMC8, ARPC2, ARPP19, ARPP21, ARRDC3, ARSG, ARSK, ARV1, ASAH1, ASAP2, ASB13, ASB3, ASCC3, ASH1L, ASH2L, ASPH, ATAD2, ATAD2B, ATAD5, ATE1, ATF4, ATG16L2, ATG3, ATG4B, ATG4C, ATIC, ATL2, ATM, ATOSA, ATP10D, ATP11B, ATP1B3, ATP2A2, ATP2C1, ATP5F1A, ATP5F1E, ATP5IF1, ATP5MC2, ATP5PB, ATP5PF, ATP6V1A, ATP8A1, ATP8B4, ATP9B, ATPSCKMT, ATRAID, ATRNL1, ATXN1, ATXN2, ATXN7, ATXN7L1, AUP1, AURKA, AUTS2, AVEN, AZIN1, B3GALNT2, B3GALT4, B4GALT1, B4GALT4, BABAM2, BACH1, BACH2, BAG1, BAG2, BAG4, BAHCC1, BANK1, BARD1, BAZ1B, BAZ2B, BBX, BCAP29, BCAT1, BCL11A, BCL2, BCL2L11, BCL2L13, BCL6, BCL7A, BEND4, BHLHE41, BICC1, BICD1, BIN2, BIRC2, BIRC6, BKGD, BLK, BLM, BLOC1S6, BMP2K, BMPR1A, BMPR2, BOLA2B, BORCS5, BPTF, BRAF, BRD2, BRIP1, BRIX1, BTAF1, BTBD1, BTBD7, BTD, BTG1, BTN3A2, BUB1, BZW1, C11orf71, C12orf60, C15orf40, C15orf61, C17orf58, C17orf67, C17orf75, C18orf32, C18orf54, C1orf21, C1orf50, C1orf53, C21orf91, C2CD5, C2orf69, C3orf38, C4orf33, C5orf22, C5orf24, C6orf120, C8orf44-SGK3, C9orf40, C9orf85, CAAP1, CAB39, CACHD1, CACNB3, CACNB4, CALM2, CAMK1D, CAMK2D, CAMKMT, CAMLG, CAMSAP2, CAND1, CANX, CAPN7, CAPZA1, CARF, CARHSP1, CARNMT1, CASD1, CASK, CASP3, CASP6, CASP8, CAT, CBFB, CBX5, CCDC127, CCDC134, CCDC138, CCDC18, CCDC186, CCDC34, CCDC47, CCDC50, CCDC51, CCDC6, CCDC7, CCDC77, CCDC83, CCDC88A, CCNA2, CCNB2, CCND3, CCNE2, CCNJ, CCNK, CCNL1, CCNT2, CCPG1, CCSAP, CCT5, CCT6A, CD109, CD2AP, CD44, CD46, CD47, CD96, CDC123, CDC25A, CDC27, CDC40, CDC42EP3, CDC42SE1, CDC42SE2, CDC50A, CDC73, CDCA4, CDCA7, CDK13, CDK14, CDK2AP1, CDK6, CDKN1B, CDKN2A, CDKN2AIP, CDKN2C, CDKN3, CDPF1, CDYL, CEBPA, CEBPZ, CELF2, CENPF, CENPL, CENPN, CENPP, CENPU, CEP170, CEP192, CEP250, CEP350, CEP44, CEP55, CEP76, CEP78, CEP83, CEP85L, CEP95, CEPT1, CERS6, CERT1, CETN3, CFL2, CFLAR, CGAS, CGGBP1, CHAC2, CHD1L, CHD2, CHD9, CHEK1, CHMP5, CHORDC1, CHP1, CHPT1, CHRAC1, CHST11, CHST15, CHSY1, CIB1, CIP2A, CIRSR, CISD1, CISD2, CITED2, CKS2, CLASP1, CLASP2, CLEC14A, CLEC2B, CLEC2D, CLIC4, CLIP1, CLK1, CLOCK, CLPX, CLTC, CMC1, CMC2, CMPK1, CNBP, CNKSR3, CNOT2, CNOT6L, CNOT7, CNOT8, CNOT9, CNST, CNTLN, COA5, COA6, COG4, COG8, COMMD1, COMMD10, COMMD3, COPA, COPB1, COPS2, COQ5, COQ8A, CORO1C, COX18, COX20, CPEB2, CPEB3, CPED1, CPLANE1, CPNE8, CPSF2, CPSF3, CPSF6, CPSF7, CPXM1, CRB1, CRCP, CREB1, CRIPT, CRISPLD1, CRKL, CRLF3, CRTAP, CRTC3, CRYBG3, CSAD, CSGALNACT2, CSKMT, CSNK1A1, CSPP1, CSTF1, CTBP2, CTBS, CTCF, CTDSPL2, CTH, CTNNB1, CTR9, CTSC, CUL1, CUL3, CXCR4, CXXC5, CYFIP1, CYP2R1, CYP4V2, CYP51A1, CYTH1, CYTIP, DAB2, DAD1, DAP3, DARS2, DBF4, DBF4B, DCAF10, DCAF13, DCAF16, DCAF17, DCAF6, DCAF7, DCDC1, DCLK2, DCLRE1B, DCLRE1C, DCP1A, DCTN5, DDHD1, DDHD2, DDIT4, DDX1, DDX19B, DDX20, DDX21, DDX31, DDX41, DDX42, DDX46, DDX5, DECR1, DEGS1, DEK, DENND1B, DENND4A, DENND4C, DEPDC1, DEPDC1B, DERA, DERL1, DESI1, DESI2, DGKD, DGKE, DGKZ, DHFR2, DHRS7, DHX29, DHX9, DIAPH1, DICER1, DIPK1A, DIPK2A, DIS3L, DLAT, DLST, DMTF1, DMXL1, DMXL2, DNAAF10, DNAAF2, DNAJA2, DNAJB14, DNAJB4, DNAJB6, DNAJB9, DNAJC13, DNAJC2, DNAJC24, DNAJC27, DNAJC7, DNAJC9, DOCK11, DOCK4, DOCK7, DOCK8, DOLK, DONSON, DOP1A, DPH5, DPT, DPY19L3, DPY19L4, DPYSL2, DPYSL3, DR1, DRAM2, DRC8, DRG1, DROSHA, DSCC1, DSE, DST, DTD2, DTNA, DTWD1, DUSP1, DUSP10, DUSP14, DUSP22, DUSP6, DUT, DYNC1LI1, DYNC2H1, DYNLT2, DYNLT2B, DYRK1A, DZIP3, E2F5, E2F7, E2F8, EAF2, EBF1, ECHDC1, ECI2, EEA1, EEF1A1, EEF1B2, EFCAB5, EFCAB7, EFR3A, EGR1, EID1, EIF2AK2, EIF2S1, EIF3A, EIF3J, EIF3M, EIF4A2, EIF4E, EIF4ENIF1, EIF4G2, EIF4H, EIF5, ELF2, ELL3, ELOVL5, ELOVL6, ELP1, ELP2, ELP4, EMB, EMC1, ENOPH1, ENPP4, EOGT, EP300, EPB41, EPC1, EPM2AIP1, EPRS1, EPS8, ERAP1, ERBIN, ERC1, ERCC6L2, ERCC8, ERG, ERI2, ERLEC1, ERLIN1, ERMARD, ERO1A, ERP29, ERP44, ESCO1, ESF1, ESR2, ESYT2, ETNK1, ETS1, ETS2, ETV6, EVI2B, EVL, EXO1, EXO5, EXOC5, EXOC8, EXOSC6, EXOSC8, EZH2, EZR, FABP5, FADS2, FAF1, FAIM, FAM111A, FAM114A2, FAM120A, FAM120AOS, FAM133B, FAM162A, FAM177A1, FAM216A, FAM227B, FAM228B, FAM241A, FAM53B, FAM78A, FANCL, FANCM, FAR2, FASTKD3, FBH1, FBXL14, FBXL17, FBXL5, FBXO11, FBXO22, FBXO30, FBXO34, FBXO4, FBXO42, FBXO45, FBXO5, FBXO7, FBXO8, FBXW11, FBXW2, FBXW4, FBXW7, FCHSD2, FDFT1, FDX1, FEM1B, FERRY3, FES, FGD6, FGFBP3, FGFR1OP2, FHL1, FILIP1L, FIP1L1, FKBP15, FKBP3, FKBP7, FLI1, FLT3, FLVCR1, FMNL2, FNBP1, FNBP1L, FNBP4, FNDC3A, FNIP1, FNIP2, FNTA, FNTB, FOSL2, FOXJ3, FOXN2, FOXO3, FOXP1, FOXP2, FRMD4B, FRS2, FRY, FSD1L, FUBP1, FUT4, FUT8, FYTTD1, FZD1, FZD3, G2E3, G3BP1, G3BP2, GAB1, GAB2, GABPA, GABPB1, GABPB2, GALK2, GALNT2, GALNT7, GAN, GANC, GAR1, GART, GAS1, GAS7, GATAD2B, GATC, GCLM, GCNT1, GDI2, GEN1, GFPT1, GGNBP2, GGPS1, GIGYF2, GIN1, GINS1, GJC1, GLB1, GLG1, GLMN, GLRX2, GLRX5, GLS, GLT8D1, GLUD1, GMCL1, GMNN, GMPS, GNA13, GNAI1, GNAI3, GNAQ, GNAS, GNB4, GNG5, GNL3, GOLGA4, GOLGA8A, GOLIM4, GOLM1, GOLM2, GOLPH3, GON7, GPATCH11, GPATCH8, GPBP1, GPBP1L1, GPCPD1, GPHN, GPN3, GPR137C, GPR150, GPR176, GPR63, GPT2, GPX1, GRAPL, GRB2, GREM1, GRK4, GRSF1, GSPT1, GSR, GSTCD, GSTO1, GTF2B, GTF3C4, GTF3C6, GUCY1A1, H2AZ1, H2BC12, H2BC5, H3-3A, H3C4, HACD2, HACD3, HACL1, HADH, HADHA, HADHB, HAPSTR1, HARS1, HARS2, HASPIN, HAUS1, HBEGF, HDAC1, HDAC2, HDAC9, HDGF, HDGFL3, HDHD2, HDIP1, HDLBP, HEATR5B, HEBP1, HECTD1, HELB, HELLS, HELQ, HENMT1, HHEX, HIBCH, HIF1A, HIGD1A, HILPDA, HINT1, HIPK2, HIPK3, HIVEP2, HLX, HMBOX1, HMCES, HMGA2, HMGB1, HMGB2, HMGCR, HMGN3, HMGXB3, HMMR, HMX3, HNRNPA1, HNRNPA3, HNRNPD, HNRNPDL, HNRNPF, HNRNPH1, HNRNPH3, HNRNPK, HNRNPR, HNRNPU, HNRNPUL2, HOMER1, HOOK3, HOPX, HOXA10, HOXA7, HOXA9, HP1BP3, HPS4, HS2ST1, HSD17B11, HSDL2, HSP90AA1, HSP90B1, HSPA1B, HSPA4, HSPA4L, HSPA8, HSPD1, HSPE1-MOB4, HYLS1, IARS1, IBTK, ICE2, ID2, ID3, IDI1, IER2, IER5, IFIH1, IFNAR1, IFT122, IFT56, IFT74, IFT80, IGF1R, IGF2BP3, IGFBP7, IK, IKBIP, IKZF1, IKZF2, IKZF5, IL15RA, IL6ST, ILK, IMMP1L, INKA2, INO80D, INPP5D, INSR, INTS12, INTS13, INTS9, INVS, IP6K1, IPMK, IQCB1, IRAG2, IRAK1BP1, IRAK3, IRF1, IRF2, IRF2BP2, IRF8, IRS1, IRX5, IST1, ITFG1, ITGA2, ITGAL, ITGAV, ITGB1, ITGB1BP1, ITGB3BP, ITGB5, ITGB8, ITPKB, ITPR1, ITPR2, ITPRIPL1, ITSN2, JADE1, JAK2, JARID2, JKAMP, JMJD1C, JMJD6, JMY, KANSL1, KANSL1L, KARS1, KAT2B, KAT6A, KATNAL1, KBTBD3, KCMF1, KCNQ5, KCTD20, KCTD3, KDM1A, KDM2A, KDM5A, KDM6A, KDSR, KHDC1, KHDRBS2, KIAA0586, KIAA0825, KIAA1328, KIAA1586, KIAA1958, KIF11, KIF13A, KIF18A, KIF20B, KIF21A, KIF22, KIF2A, KIF5B, KIF9, KLF3, KLF6, KLF7, KLHDC2, KLHL11, KLHL14, KLHL20, KLHL28, KLHL42, KLHL6, KLHL8, KLHL9, KLLN, KLRC4, KLRC4-KLRK1, KLRF2, KLRK1, KMT2C, KMT2E, KNTC1, KPNA4, KPNA5, KRAS, KRIT1, KTI12, KTN1, L3HYPDH, L3MBTL3, LAMP5, LAMTOR5, LARP1B, LAT2, LATS1, LBR, LCA5, LCK, LCOR, LCP1, LDHA, LDHB, LDLRAD4, LEF1, LEMD3, LEO1, LEPROTL1, LIAS, LIG3, LIMD1, LIMD2, LIMS1, LIN54, LIN7C, LIPT1, LMBRD2, LMNB1, LMO2, LMO4, LNP1, LNPEP, LNPK, LNX2, LOC728743, LONP2, LPAR5, LPIN1, LRBA, LRCH1, LRCH3, LRIG1, LRP6, LRR1, LRRC1, LRRC40, LRRC41, LRRC58, LRRC8B, LRRC8C, LRRC8D, LRRCC1, LRRFIP2, LRRK1, LSM1, LSM14A, LSM7, LTAP1, LUC7L2, LYN, LYRM2, LYSMD3, MACIR, MACROH2A1, MAD2L1, MAFG, MAGI3, MAGOHB, MAML1, MAML3, MAN1A2, MANBA, MANEA, MAP1LC3B2, MAP2K1, MAP2K5, MAP3K1, MAP3K20, MAP3K4, MAP3K5, MAP3K7CL, MAP3K8, MAP4, MAP4K3, MAP4K4, MAP4K5, MAPK1, MAPK6, MAPKAPK5, MAPKBP1, MAPRE2, MARCKS, MARK1, MARS2, MASTL, MAT2A, MAT2B, MATR3, MAX, MBD4, MBD5, MBLAC2, MBNL1, MBNL3, MBOAT1, MBP, MCEE, MCFD2, MCL1, MCM4, MCMBP, MCOLN2, MCU, MCUB, MDGA2, MDM2, MDN1, MED12L, MED13, MED13L, MED17, MEF2C, MEIS1, MEIS2, MELK, MEMO1, METAP1, METAP1D, METAP2, METTL15, METTL21A, METTL23, METTL2A, METTL3, METTL8, MFAP3, MFSD11, MFSD8, MGAT2, MGAT4A, MGME1, MGST2, MIA2, MICAL1, MIDEAS, MIER1, MIER3, MIMS1, MINDY1, MINDY2, MIPOL1, MIS18A, MKLN1, MLH1, MLLT10, MLLT11, MMAA, MMADHC, MMP14, MMP16, MMS22L, MND1, MOB1B, MOB3B, MOB4, MON2, MORC3, MPC1, MPC2, MPHOSPH10, MPHOSPH9, MPPED2, MPZL1, MRC2, MRFAP1L1, MRNIP, MRPL13, MRPL17, MRPL18, MRPL44, MRPL50, MRPL57, MRPS16, MRPS18C, MRPS27, MRPS35, MRTO4, MSL2, MSRA, MTAP, MTBP, MTDH, MTERF3, MTERF4, MTF2, MTHFD1, MTHFD2L, MTIF2, MTMR10, MTMR2, MTO1, MTREX, MTRF1L, MTRFR, MTRR, MYB, MYC, MYCBP2, MYD88, MYL12A, MYL12B, MYLIP, MYO1B, MYO1E, N4BP2, N4BP2L1, NAA15, NAA30, NAA38, NAA50, NACA, NADK2, NAGK, NAMPT, NAP1L1, NAP1L4, NARS2, NBAS, NBPF12, NCAPG, NCBP1, NCBP2, NCBP2AS2, NCK1, NCK2, NCOA2, NCOA3, NCOA7, NCOR1, NCSTN, NDE1, NDRG1, NDUFA2, NDUFAF1, NDUFAF2, NDUFAF5, NDUFAF7, NDUFB1, NDUFB2, NDUFC1, NDUFC2, NDUFS1, NDUFS5, NDUFV2, NDUFV3, NECAP1, NECTIN3, NEDD1, NEK7, NEK9, NEMF, NEMP2, NFAT5, NFE2L1, NFE2L2, NFIL3, NFKB1, NFKBIZ, NFS1, NFU1, NFYA, NGLY1, NGRN, NHLRC2, NHLRC3, NIN, NIP7, NIPAL2, NIPBL, NIPSNAP3A, NIPSNAP3B, NKTR, NLN, NLRP3, NME1, NNT, NOA1, NOCT, NOG, NOL7, NOL8, NOP14, NOP2, NOTCH2, NPAT, NR3C1, NREP, NRROS, NSD2, NSD3, NSL1, NSMAF, NSMCE3, NSRP1, NSUN2, NSUN3, NT5C2, NT5E, NUCLEOLIN, NUDCD2, NUDT3, NUDT4B, NUDT5, NUDT6, NUDT9, NUFIP2, NUP160, NUP188, NUP214, NUP85, NUP88, NUSAP1, NVL, OARD1, OCIAD1, ODR4, OGT, OIP5, OLA1, ORC2, ORC3, ORC4, ORC6, ORMDL1, OSBPL8, OSGEP, OSGIN2, OTUD1, OTUD4, OTUD6B, OTULIN, OXCT1, OXSM, P2RY1, P3H1, PAFAH1B1, PAICS, PAIP1, PAK2, PALB2, PALM2AKAP2, PAN3, PANX1, PAPOLA, PAPSS1, PARK7, PARL, PARP14, PARP15, PARP16, PARP8, PATZ1, PAWR, PAX5, PAX6, PAXBP1, PBK, PBLD, PBRM1, PBX3, PCBP1, PCDH18, PCDHGC3, PCMT1, PCMTD1, PCNA, PCNX4, PCYT1A, PDCD2, PDCD6IP, PDE12, PDE3B, PDE4DIP, PDE7A, PDF, PDHX, PDIA3, PDLIM5, PDS5A, PDZD8, PEBP1, PELI2, PEX13, PEX2, PEX3, PFKM, PFN4, PGAP1, PGGT1B, PGM1, PGM2, PGRMC2, PHACTR4, PHC2, PHF10, PHF19, PHF6, PHIP, PHKB, PHLPP1, PHTF1, PHTF2, PIAS2, PIERCE2, PIGB, PIGF, PIGK, PIGL, PIGN, PIGP, PIGY, PIK3AP1, PIK3CA, PIK3CD, PIK3CG, PIK3R1, PIKFYVE, PILRB, PITHD1, PITPNC1, PJA2, PKD2, PKM, PKN2, PLCL2, PLD1, PLEK, PLEKHA3, PLEKHO1, PLK4, PLPP1, PLPP5, PLXDC2, PLXNC1, PM20D2, PMS1, PNO1, POFUT3, POFUT4, POGLUT3, POLDIP3, POLE2, POLG2, POLH, POLK, POLR1D, POLR1F, POLR2B, POLR3C, POLR3G, POLR3K, POMP, PON2, POU2F1, PPA2, PPAT, PPCS, PPFIBP1, PPID, PPIH, PPIP5K2, PPM1D, PPM1K, PPM1L, PPP1CB, PPP1CC, PPP1R12A, PPP1R18, PPP2R5A, PPP2R5C, PPP3CA, PPP3CC, PPP3R1, PPP4R3A, PPP6R1, PRC1, PRDM2, PRDX1, PRDX6, PREPL, PRICKLE2, PRIMPOL, PRKAA1, PRKACB, PRKAR1A, PRKCE, PRKDC, PRKG1, PRMT9, PROM1, PROSER1, PRP4K, PRPF3, PRPF38B, PRPF39, PRPF40A, PRSS12, PRUNE1, PSAT1, PSD3, PSIP1, PSMA1, PSMA5, PSMA6, PSMD14, PSMD6, PSME4, PSMG1, PSMG2, PSPH, PTBP2, PTBP3, PTCD2, PTCH1, PTDSS1, PTEN, PTGER4, PTGR3, PTMA, PTPMT1, PTPN12, PTPN13, PTPN6, PTPN9, PTPRG, PTPRK, PTPRR, PTTG1, PUM1, PURA, PUS10, PXK, PXT1, PYM1, QDPR, QKI, QNG1, QTMAN, R3HDM1, RAB10, RAB2A, RAB30, RAB33B, RAB9A, RABGAP1L, RABGEF1, RACK1, RAD1, RAD17, RAD23B, RAD50, RAD51, RAD51AP1, RAD52, RAD54B, RAD9B, RADX, RALBP1, RALGAPA1, RANBP2, RANBP9, RAP1B, RAP1GDS1, RAP2B, RAPGEF6, RARS2, RASGRP3, RASSF1, RASSF3, RASSF5, RAVER2, RB1CC1, RBBP4, RBBP6, RBBP8, RBKS, RBM14, RBM15, RBM25, RBM26, RBM33, RBM34, RBM43, RBM5, RBM7, RBPJ, RC3H2, RCC1, RCHY1, RCL1, RCSD1, RDX, REEP3, REL, RELCH, RELT, RERE, RESF1, REST, REV3L, RFC4, RFTN1, RFX3, RFX7, RFX8, RGPD2, RGS1, RGS2, RHOBTB1, RHOBTB3, RHOH, RIC1, RICTOR, RIF1, RIMOC1, RIOK2, RIPK2, RIPOR2, RMI1, RMND5A, RNASEH2B, RNASET2, RNF103, RNF103-CHMP3, RNF11, RNF111, RNF115, RNF125, RNF135, RNF138, RNF139, RNF145, RNF146, RNF149, RNF170, RNF19A, RNF19B, RNF220, RNF34, RNF38, RNF7, RNMT, RO60, ROBO1, ROCK1, ROMO1, RPAIN, RPAP2, RPF2, RPL13, RPL36AL, RPL37, RPL4, RPL7L1, RPL9, RPLP1, RPRD1A, RPRD2, RPS12, RPS20, RPS27A, RPS27L, RPS6KB1, RPS8, RRAGA, RRAS2, RREB1, RRM1, RRM2, RRM2B, RRP8, RSBN1, RSBN1L, RSL24D1, RSRC2, RTF1, RTN4, RTTN, RUBCN, RUFY1, RUFY3, RUNX1, RUNX2, RWDD1, RWDD4, RYBP, SAMD4A, SANBR, SAP30, SAR1B, SATB1, SAV1, SC5D, SCAF11, SCAF4, SCAMP1, SCAND1, SCAND3, SCCPDH, SCFD1, SCIMP, SCLT1, SCML4, SCO1, SCRN3, SCYL2, SDCBP, SDCCAG8, SDHA, SDHAF2, SEC11A, SEC22C, SEC23A, SEC23IP, SEC24A, SEC24B, SEC31A, SEC61B, SEC62, SELENOI, SELENOT, SEMA3A, SENP1, SENP5, SENP6, SEPSECS, SERBP1, SERF2, SERINC5, SESN1, SESTD1, SET, SETD1B, SETD2, SETD3, SETD5, SETD7, SETD9, SF3B1, SF3B3, SFT2D1, SFXN2, SGK1, SGK3, SGMS1, SGO1, SGTB, SH3GLB1, SH3YL1, SHLD2, SHPRH, SIAH1, SIAH2, SIK2, SIKE1, SINHCAF, SIRT1, SKA3, SKIC3, SKIDA1, SKP2, SLA, SLAIN1, SLAIN2, SLBP, SLC11A2, SLC12A2, SLC16A1, SLC17A5, SLC19A2, SLC1A4, SLC20A1, SLC20A2, SLC25A21, SLC25A24, SLC25A32, SLC25A36, SLC25A40, SLC27A2, SLC27A3, SLC2A13, SLC30A6, SLC31A1, SLC33A1, SLC35A3, SLC35D1, SLC35E2B, SLC35F2, SLC35F5, SLC38A1, SLC38A2, SLC39A6, SLC39A8, SLC3A2, SLC4A7, SLC5A6, SLC71A1, SLC7A11, SLC7A6, SLC9B2, SLF1, SLFN11, SLK, SLTM, SLX1A, SMAD1, SMAD2, SMAD4, SMAP1, SMAP2, SMARCA2, SMARCA5, SMARCC1, SMARCE1, SMC4, SMC5, SMC6, SMCHD1, SMCO4, SMIM13, SMIM14, SMIM15, SMIM19, SMIM26, SND1, SNRNP25, SNRNP27, SNRPF, SNTB1, SNW1, SNX13, SNX14, SNX25, SNX30, SNX5, SOCS4, SOCS6, SOD2, SON, SOS1, SOWAHD, SOX11, SP100, SPAG5, SPART, SPAST, SPATS2, SPATS2L, SPCS1, SPCS3, SPEN, SPG11, SPG21, SPIN4, SPN, SPPL2B, SPRED1, SPRTN, SPRY2, SPRY4, SPTBN1, SPTLC2, SQLE, SRD5A1, SREBF2, SREK1, SREK1IP1, SRGN, SRI, SRP14, SRP54, SRP72, SRSF1, SRSF11, SRSF3, SRSF8, SS18, SSBP2, SSH2, ST13, ST3GAL1, ST6GAL1, ST7L, ST8SIA4, STAG1, STAG2, STAM, STAM2, STAMBPL1, STARD4, STAU2, STC2, STIM2, STK10, STK17B, STK26, STK35, STK38, STK39, STN1, STRAP, STRN, STT3B, STX10, STXBP5, SUCO, SULT1A1, SUPT16H, SUPT3H, SUZ12, SYK, SYNCRIP, SYPL1, SYT1, TAB2, TADA1, TADA2A, TAF11, TAF12, TAF15, TAF1D, TAF5L, TAF9, TAMM41, TANK, TAPT1, TARS1, TASL, TASOR2, TATDN3, TBC1D1, TBC1D14, TBC1D15, TBC1D20, TBC1D30, TBC1D4, TBC1D5, TBC1D7, TBC1D8, TBC1D9, TBCA, TBCC, TBCK, TBK1, TBXAS1, TCAF1, TCEA1, TCF12, TCHP, TCP1, TDP2, TEC, TEFM, TENM4, TENT5A, TEP1, TERF2IP, TET2, TEX10, TFAM, TFAP2A, TFB2M, TFRC, TGFBR2, TGIF1, TGS1, THAP2, THAP4, THAP5, THAP6, THAP9, THOC1, THOC7, THRAP3, THUMPD2, TICRR, TIFA, TIGD4, TIGD6, TIMM9, TIMMDC1, TIPARP, TJP2, TLE4, TLK1, TM2D3, TM9SF3, TMA16, TMA7, TMCO1, TMED5, TMEM116, TMEM117, TMEM123, TMEM131, TMEM131L, TMEM165, TMEM230, TMEM237, TMEM248, TMEM267, TMEM35B, TMEM41A, TMEM41B, TMEM50B, TMEM60, TMEM62, TMEM64, TMEM65, TMEM68, TMEM69, TMEM70, TMEM87A, TMF1, TMPO, TMPPE, TMSB4X, TMX4, TNFAIP8, TNKS2, TNPO1, TNRC18, TOB1, TOB2, TOGARAM1, TOMM20, TOMM5, TOMM70, TOP2B, TOP6BL, TOR1AIP1, TOX, TP53BP2, TP53I13, TPBG, TPD52, TPGS2, TPK1, TPR, TPST1, TRAF3IP2, TRAM1, TRAPPC11, TRAPPC6B, TRAPPC8, TRHDE, TRIAP1, TRIB2, TRIM24, TRIM25, TRIM27, TRIM33, TRIM37, TRIM59, TRIM9, TRIP4, TRMT61B, TRNAU1AP, TRPM7, TSC22D1, TSC22D2, TSEN15, TSHZ1, TSLIG1, TSLIG3A, TSPAN14, TSPYL1, TSTD2, TTC13, TTC17, TTC21B, TTC3, TTC39C, TTC7A, TTC9C, TTF2, TTL, TTPA, TUBA1B, TUBA8, TUBB6, TUBD1, TUT4, TUT7, TWF1, TWIST1, TWSG1, TXN, TXNDC16, TYMS, TYW1B, TYW5, UBA2, UBA5, UBAP2, UBAP2L, UBASH3B, UBE2D2, UBE2D3, UBE2E3, UBE2J1, UBE2K, UBE2N, UBE2Q2, UBE3D, UBL3, UBL7, UBN2, UBP1, UBQLN2, UBR4, UBR5, UBR7, UBTF, UBXN2A, UBXN7, UCHL5, UCK2, UFL1, UGCG, UGDH, UHRF2, UIMC1, UNC50, UNC79, UQCC3, UQCC6, UQCRH, URB2, USO1, USP1, USP12, USP13, USP15, USP16, USP24, USP25, USP3, USP34, USP37, USP38, USP4, USP43, USP45, USP47, USP53, USP7, USPL1, UTP3, VAT1L, VAV3, VCAN, VCL, VCPIP1, VDAC1, VDAC2, VEZT, VGLL4, VIRMA, VLDLR, VPS13B, VPS13C, VPS26A, VPS29, VPS35, VPS37A, VPS45, VPS4B, VPS54, VRK2, VSIG10, VWA8, WAC, WAPL, WASF1, WASHC2C, WASHC4, WASL, WBP11, WBP4, WDFY3, WDFY4, WDHD1, WDR12, WDR20, WDR26, WDR27, WDR33, WDR4, WDR44, WDR53, WDR74, WDR75, WDR76, WDR77, WDR82, WEE1, WNK1, WRNIP1, WTAP, XBP1, XPNPEP3, XPO1, XPO5, XPO6, XRCC6, XRN1, YAE1, YAF2, YBX3, YME1L1, YTHDF3, YWHAE, YWHAZ, YY1AP1, ZBED11, ZBED5, ZBTB1, ZBTB10, ZBTB2, ZBTB25, ZBTB35, ZC2HC1A, ZC3H12C, ZC3H12D, ZC3H15, ZC3H6, ZC3HAV1, ZC3HAV1L, ZC4H2, ZCCHC2, ZCCHC3, ZCCHC7, ZCCHC8, ZCCHC9, ZDBF2, ZDHHC2, ZDHHC21, ZDHHC5, ZEB2, ZFAND5, ZFC3H1, ZFHX3, ZFP30, ZFP36L1, ZFP36L2, ZFPM2, ZFR, ZFX, ZFYVE16, ZFYVE9, ZHX2, ZKSCAN8, ZMAT3, ZMPSTE24, ZMYND11, ZMYND8, ZNF10, ZNF107, ZNF143, ZNF189, ZNF197, ZNF217, ZNF22, ZNF277, ZNF280D, ZNF292, ZNF326, ZNF33B, ZNF367, ZNF398, ZNF410, ZNF425, ZNF431, ZNF462, ZNF496, ZNF518A, ZNF529, ZNF546, ZNF566, ZNF573, ZNF592, ZNF638, ZNF639, ZNF644, ZNF655, ZNF706, ZNF708, ZNF714, ZNF740, ZNF747, ZNF800, ZNF804A, ZNF891, ZNF91, ZNF92, ZNFX1, ZNRF1, ZRSR2, ZSCAN16, ZSCAN2, ZSCAN26, ZSCAN9, ZSWIM6, ZSWIM7, ZWILCH, ZZZ3
Column: mmc2.xls-SEM_-_MLL-AF4-All_targets_genes_names_2597_unique
Caption: (Figure 1C), we identified 4,427 peaks and a gene set of 2,597 unique genes (**Table S1**)  Table S1. MLL-FP Gene Target Lists, Related to Figures 1 and 4

Genes (108): ADAM10, AFF1, ANP32A, APOLD1, ARHGDIB, ARID1B, ARID2, ARPP21, ARRDC3, ATP8B4, BCL11A, BCL2, CACNB4, CAMK2D, CDCA7, CDK14, CDK6, CELF2, CHD2, CLEC2B, CLEC2D, CNST, CPEB2, CTBP2, CXXC5, CYTIP, DGKD, DIAPH1, EBF1, ELOVL6, ERG, EVI2B, FLT3, FUT4, GNAQ, HIPK3, HIVEP2, HMGA2, HMGB1, HNRNPF, IER2, IGF1R, IKZF1, IRAG2, JMJD1C, KLRC4-KLRK1, KLRK1, LAT2, LEF1, LMO4, LRRFIP2, MAFG, MAP3K1, MBNL1, MEF2C, MEIS1, NR3C1, NUSAP1, PAN3, PAX5, PDE4DIP, PHLPP1, PIK3CD, PKM, PLEK, PPP2R5C, PPP6R1, PROM1, PTEN, PTPN6, PTPRR, REEP3, RHOH, RNF19B, RNF220, ROBO1, RUNX1, RUNX2, SEMA3A, SENP6, SMC4, SOX11, SPEN, SPN, SPRY4, ST8SIA4, STC2, STK17B, SUPT3H, SYK, SYT1, TAPT1, TASL, TBC1D14, TGFBR2, TGIF1, TMPO, TNRC18, TPD52, TRHDE, TSC22D2, TUT7, UBASH3B, ZC3H12C, ZC3HAV1, ZCCHC7, ZEB2, ZMYND8
Column: mmc2.xls-SEM_-_MLL-AF4-Spreading_targets_gene_names_117_unique
Caption: (Figure 1C), we identified 4,427 peaks and a gene set of 2,597 unique genes (**Table S1**)  Table S1. MLL-FP Gene Target Lists, Related to Figures 1 and 4

Paper: PMC5263239 (part 1 of 5)
